Paper: PMC8542899
Source: Rummagene, which extracts columns of genes from supplementary tables. Genes are given as human symbols even where the study used another organism, and not in the table's order.

Column: Table_1.DOCX-0-Chicken
Caption: different farms were collected as an ideal type of sample for LFA strip assessment (**Supplementary Table 1**)  Click here for additional data file
Genes (7): C12orf57 C5 ENPP3 MAB21L3 NDUFB4 PLAC8 TSPAN7
